Gene lists read by software from the paper's tables and supplementary files (Rummagene). Names were converted to human gene symbols, whatever the organism studied; row order is not kept.

Genes (52): VWF, SHANK2, PPL, ANGPT4, FRMD4A, THBS2, KRT81, ASB18, PADI1, PKNOX2, GPA33, SLC24A3, METTL22, ATP10A, NTN1, RIMS1, NHERF1, OPCML, HTRA1, NPAS1, NBEA, SEMA6B, SLC37A1, NAV2, PROKR2, EVC, FRMPD2, SYNDIG1, SNTG2, PEBP4, CACNA2D3, CXXC5, CTNNA3, KCNJ9, MNT, GPR149, SH3TC2, RBFOX3, KCNA2, TCIM, RUNX1, KNDC1, C1QL2, SORCS2, MRPS6, SSU72, PREP, HRH2, SNRNP48, SCN2B, NTM, HSF5
Column: v1.xml-Table_1-Gene

Paper: PMC5206988
